Gene lists read by software from the paper's tables and supplementary files (Rummagene). Names were converted to human gene symbols, whatever the organism studied; row order is not kept.

Genes (120): PCCA, FOS, CIB2, SLC7A11, DGUOK, AVPR1A, ASB2, COPG1, CERS4, PRKCZ, SNAI1, ADGRD1, SHANK1, CCDC141, BRMS1L, JUN, CTSC, TAP1, RCVRN, CAMTA1, PXK, FEZF1, GOLGA1, CCL2, OR2AJ1, BCAS3, LRRK2, IQCF1, GNB3, PTH, FN1, HDAC3, SLC7A7, PPARD, CETN2, MAD2L2, SNTG2, CD5L, NEUROD6, KIF23, ARHGEF10, DIRAS2, INPP4B, CD83, GRTP1, RNF133, IDH1, DEFA1, INS, PPP1CC, IL1B, HLA-F, MRPL36, SYP, SIRT2, DCDC2, PCBP3, AKAP6, INHBA, KCNA6, CREBL2, LRRC8E, COL1A1, SKP2, HSDL2, BCL10, CARS1, ILK, IGHMBP2, NTN1, NCOA5, CDC50A, DENND4B, UTP20, CRNKL1, SRP14, NDEL1, SPI1, NBAS, TLN1, EPCAM, HM13, STMN3, FYB1, PIK3CG, VWA2, DEPDC5, CREB1, FMN2, ARID4B, PEBP1, SGMS1, UBE2D2, TLR2, CCNB1, PDGFRA, MAP2K6, RCOR3, ARID4A, NPFF, FITM1, AKT2, CMKLR2, ADGRG6, SLC4A3, DNM1L, MEIS2, ROBO1, MLANA, KCTD10, RARG, SULT1B1, PREB, FXN, TGFB3, LIMK1, CYP4B1, TBPL1, CSPG4, NRIP1
Column: pone.0200003.s006.txt--Unnamed_975

Genes (119): H3C3, RAD17, SVIP, NOC2L, PYCARD, NEUROD1, CUX2, SLC37A3, ENG, GPER1, ANGPT4, TMEM120A, IL21, NPY5R, CCL21, TGM3, PPP1R27, UROC1, IL12RB1, PUF60, AGXT, PTTG1, CD40, NR2C2, CLASP1, MYOCD, TYK2, ETS1, SULF1, NPPA, AGPAT1, TICRR, KLF16, SRMS, CSN2, GNAS, PRKCE, CREB3L3, SLC37A2, ASPDH, TAC4, RASSF5, POGLUT3, LMF1, WFIKKN2, GPR3, GBP5, WNT5B, BMPR1B, MORF4L2, TBC1D10A, GAS6, GABRA3, VAMP2, BARD1, BCL11A, KIFC2, DEFB131A, RASL10B, ENSA, HSPA1B, BMP15, EIF4EBP1, TCIRG1, NHERF1, TKT, NTRK1, NDE1, CDK9, TRIAP1, SLC11A2, BANP, TERB1, RPP40, CITED2, NRP1, POMC, SEC24D, GIPC1, CATSPER1, SDHC, CHMP6, RPS6, ITPR3, CENPP, RYR2, PLA2G4A, SRGAP2C, TKFC, NGF, NSMCE3, TARS2, NTRK2, DPYD, MYO1C, TGFB1, ANKRD6, ARAP1, DNAI1, CTSB, TRPM7, C1QL4, LRP4, SPRY4, YY2, MBL2, PTPN2, DPF3, CNP, SELENOI, FOXM1, CDC26, ORC4, SNU13, GANAB, DRD5, POPDC1, DNM1, PHF2
Column: pone.0200003.s006.txt--Unnamed_976

Genes (119): ADRA1A, CD1D, ARHGEF5, PLAUR, FTMT, CTH, DNAJC17, HLA-DRB5, MRPL39, TRIO, SCAPER, NKAP, USP29, ILK, LIMD1, COPZ2, XRCC5, IKZF4, LECT2, NUSAP1, GDF7, ITPR3, ATF7IP, DRAXIN, GCDH, TF, CHRM1, ACOT7, NUP43, HYAL3, PEX2, TXK, PAFAH1B1, PLEK, DNAH1, CTTNBP2NL, HAMP, NADK2, ETS2, GAS2L3, IL1B, CD74, APOB, CCND1, MTA2, EIF2S1, OR4F29, OR7D4, FADD, PIBF1, GSTP1, EIF3E, SELE, SCFD1, SNCA, CROCC, COX6A1, CIRSR, HRH1, ENTR1, RBM15, TLE1, PFKL, ZMPSTE24, PAX9, FBXW5, CTDSP2, VPS13D, PLK1, PPP1R9A, MAN2B2, DMTN, RAMP2, KASH5, ATP2B4, KMT2A, STRADA, RIC3, DYNLL2, CYP2B6, TSC1, ACMSD, AGO3, FMN2, USP44, AAMDC, GATA2, PICALM, PFN2, DDB2, CALCA, TGFB2, GOLGA8A, IPO11, TFAP2A, H2AX, MAP3K10, CPEB2, GPHRA, HTR2A, GRM2, SYT14, BCHE, ERBB4, NOD2, F2RL1, CD3G, NMNAT3, ETV7, NTS, SLC26A7, NLRP2, CTBP1, BAG4, TNIK, GABARAP, AKAP13, DNAJB11, RBM24
Column: pone.0200003.s006.txt--Unnamed_977

Genes (121): TFAP2B, BFAR, CEP57, RPSA, CNTN4, ELL3, SPG21, PTPN11, TP53INP2, MZF1, PRDM5, PREX1, PTPN5, GRIK2, FNIP1, TEX10, PIGG, IFNA2, CYSLTR1, FIG4, ANXA1, FKBP8, FOXD3, RHBDF1, EDNRB, NPHP4, ITPKB, MIA3, ADM, KCNN3, CNTNAP4, MSH6, HCRT, SETD2, HOMER1, TNFAIP3, CUL3, PER1, ADNP, CCDC22, HDHD5, PSMC5, TEFM, MAPT, OR5M8, TRPM8, SOCS4, TRIM28, COQ8B, PDGFA, CYP2W1, ATP1B2, ABL1, TFDP1, SLC9D1, SPTLC2, ABT1, MRPS23, PF4, ABCA12, IFNG, TRAF3, CHRND, CCR2, SEC23IP, MYO18A, RPL36A, KRT1, AMPH, SLC9A1, PROK2, ZNF445, CLEC4G, KASH5, PAK3, NRCAM, KCNQ4, ZDHHC2, TXNDC8, EGF, HAUS6, MAP2K2, KRTAP10-5, GMPPB, SLC35D1, HAVCR2, ADORA2A, PCSK5, ADGRB3, C6, AANAT, TBC1D7, CHD7, NTSR1, BPTF, CDC42EP2, ABCF2, TAS2R38, CYP4A22, CAV3, VASP, YTHDF1, PF4V1, HPGD, NIT2, CCL14, MAP3K19, HMGA1, RHOF, CACNG7, PARP12, TM6SF1, VPS16, GPS1, MSX2, TOPBP1, MTPAP, MSX1, FSHR, PSMD9, SPN
Column: pone.0200003.s006.txt--Unnamed_978

Genes (120): HS6ST1, IMPDH1, FASLG, MMP9, NKAP, PIK3R5, FERMT3, RRM2B, ALOX5, TGM2, CEP104, PRAMEF4, SEZ6, ITIH5, ACAA2, NKX2-1, DOK3, CIB1, CASC3, BANK1, PRKAG3, ALKBH8, GNLY, TMF1, UBE2J1, NDUFB4, ACTN3, MAST3, OR52N4, RPF2, CEBPB, UBIAD1, TNFRSF1B, MEF2C, TOX3, FZD10, KIF23, TBK1, GALR1, RPS21, RMND1, IDE, USP20, ZNF772, KDR, HSD17B10, HPN, L3MBTL4, PRKAA2, ABCB1, VAMP8, N4BP3, TRIM11, VASH1, NTN3, HOXB4, TMEM63C, BABAM2, KCNMB4, IGL, MACROH2A2, PLPP1, DDX39A, EIF4EBP2, ECM1, RAB12, ELF3, SHC1, RNF207, MIER1, PLA2G4B, PLK1, PCOLCE2, VAMP7, PSMC6, OMA1, HTT, DDX52, LCE6A, NDEL1, IL1R1, PLXNB3, JAK1, LHX6, L1CAM, ESYT2, PLCB2, COX4I1, CYP1B1, MYO1G, ADCY8, ITPKB, CC2D1A, MAP3K8, HSF1, EIF2AK3, GARNL3, CD63, ZC3HAV1, TAF13, MYD88, SFTPD, GBP5, TP63, NRG1, LAMTOR2, MALSU1, PPP1R12A, CHMP4B, USP15, CYP39A1, GAS6, SSTR5, PDZRN3, GLI2, WLS, PSMA4, POLR3C, NEFH, OR14I1
Column: pone.0200003.s006.txt--Unnamed_979

Genes (121): CFTR, RBM5, RABAC1, HEG1, SPCS1, BEND6, AMBP, TMEM160, ACOX2, LY96, FGB, SULT1A3, NUP43, PAK1IP1, ZCCHC9, BRSK1, OR2W3, CHST4, TOM1L1, ZNF385B, CD19, MICOS13, CHN2, ATP6V0A4, SLC27A1, AIF1L, MAP2K1, ACSBG1, SEMA6B, UBA52, CCT8, HTN3, TBC1D23, KRT17, GNAL, ITLN1, ZBTB17, GTF2I, SLC18A1, VPS26C, NLRP3, GABRA4, RAC1, MSTN, ARL5B, CENPH, UCK2, RAG2, CSNK1A1L, MAPK13, PDK2, EEF2K, GPR55, MERTK, IFT22, SLC6A4, APIP, PROX2, CXCR3, HCAR1, SSX2IP, MAP7, FGF2, MYORG, PENK, CPAP, CCL7, PRAMEF15, RENBP, CPNE9, PRKD1, MRPL39, ZNF516, TARDBP, GNAT2, CFP, HLA-DPA1, EIF3D, TPTE2, PSMA8, RIC3, DSG2, CORO1A, ADCY4, BACH1, PIK3CD, IRS1, TNIP3, ATP2B4, SPTBN4, CTNNB1, TRPV2, RAB21, ADCY6, PDE4A, SERPINB5, VAMP4, SMAP1, CDH2, SMUG1, CHRNA1, CCNK, OLA1, KIFAP3, EIF1AX, SPOCK1, OGT, COX7A2L, NBN, HLA-DRB1, WDR81, GLIS1, PKP4, KISS1R, AHR, RAD51C, IREB2, INO80E, NOS1, SCN1B, TAF9
Column: pone.0200003.s006.txt--Unnamed_980

Genes (119): FURIN, IL17RB, CSNK1D, UTRN, GOT2, KIF26A, EP300, MRPL51, FOXD4L4, LARGE1, EVX1, CYB5R1, CHMP2A, TRIM37, ADAMTS9, SFMBT1, TMC8, NEUROD2, ASNS, SLAMF1, SEC23IP, ATP11C, SPHK1, SOX4, HOOK3, PPARA, PSMB5, PIAS2, SEMA3C, TOP2A, STOML2, PIDD1, HNRNPC, AKAP5, CACNG5, JUN, ATP1B1, KCNC3, SMG5, RAB11FIP2, SLCO3A1, OTC, ARF1, ZNF622, DAGLA, CLOCK, TULP2, DRD1, CXCL8, PROC, BAX, ATP6V0A2, GJC3, ADARB1, RAD51D, THY1, AHI1, WHAMM, MARCKS, SVEP1, MARK1, MRPS23, NDUFA13, ADAM7, PLK5, OPCML, DCT, CTDSP1, REG3A, PLA1A, ELMOD2, TPD52L1, RORA, CISH, MTNR1A, HLA-DPB1, GNAQ, OR52E1, CTDSPL, GADD45A, OXCT1, ABCA1, MRPL41, SGK2, INSIG2, AP2S1, PMEPA1, CLEC4E, TOMM40L, TRPM3, LURAP1, SIRT3, MED27, MRPL36, CYP1A1, CX3CR1, RABGAP1, ACVR1, CLIC3, OR1K1, SPINK5, ATP7B, RIPK1, PYGM, FIGNL2, CCDC40, GBA1, SNX25, ZNF580, KAT6A, CASP8AP2, NKX1-2, HACD3, CD248, H4C4, COL6A1, ZMAT3, SSR4, OGFR
Column: pone.0200003.s006.txt--Unnamed_981

Genes (117): LRP4, KDM1A, TBX2, MPRIP, OR10G3, TAF3, PSD2, GPIHBP1, ITGA2B, FXN, CLDN5, WDR36, PYGL, ALOX15, SPOCK3, MYLK, FGD2, CEP63, ITGB1BP1, NFATC4, TRPM8, LGALS9, OS9, APOA2, FMNL3, IL2RG, PAX2, PPP1R13L, RACK1, POU3F2, ZNF304, ACSL1, SUPV3L1, DMD, KRT1, CIB1, SMARCD1, NCOA7, CALM1, DAXX, NR1H4, ILK, CDCA2, ACTR1A, SLC9A1, SFI1, GPM6A, SOAT2, RYR3, ADGRG1, ARFIP2, SCFD1, LMNA, MED30, NLGN4Y, GAPDHS, IQGAP2, GSTM1, TOPORS, MACIR, RPA3, SHMT1, LRP5, PDGFB, ANK3, CYFIP2, DDB2, HAUS3, ADGRL1, OPN1MW, NIBAN1, MAPK1, MAP3K12, TNFSF4, SLC22A10, ADAM9, UTS2, NR1I3, POMZP3, TAS2R5, TLR6, RNASEH2A, USO1, BAK1, ASAP3, SFPQ, SHH, DNAJC1, TRIP13, USP51, LEF1, HMOX2, HOXD11, POLA1, PSMD6, PYDC2, RGMA, KCNH7, WARS1, DCTD, CHSY1, MTX3, SNRNP200, HLA-A, PSMD11, RALGAPB, ATP6V0E2, GNG8, IFI27, SLIT1, CREB3L4, STMN2, SLC2A9, TLR10, GRB10, LILRB1, CRYAB
Column: pone.0200003.s006.txt--Unnamed_982

Genes (120): ERLEC1, PHPT1, HOXD8, DENND2B, SH2B1, OR4M1, GATC, MAP1LC3B2, BRAP, SLC2A11, CYTH3, ADAMTS14, CDKN2D, PLCE1, TOP2A, HTR2B, WNK4, DAB2, FOXA1, PABPC1, NR1H2, MYC, FAM13B, NMI, SNCA, CSNK1G1, ADAM17, FES, EREG, QRICH1, OLR1, GEMIN5, ATP1B2, IDE, BMP5, ROBO2, TMED4, DPEP1, GZF1, GALK2, SLC26A1, ELL2, ZNF16, DYNAP, HMG20B, EML5, SPRN, ZSCAN4, FMO1, GNAI1, OR14A2, INS, NRG1, ADSS1, TRIB1, CCR5, UBE2L3, ROCK1, NPY, TAC1, ARIH1, CSPP1, PGS1, AGO1, CD226, RPL3, CARNS1, TP53, VWA2, NAA20, HDAC2, VTCN1, LRRK1, SST, H1-1, IL5, SEC23A, CSTF3, SCRT2, SLC12A8, SLC6A18, CHD3, BNIP2, KDELR3, B4GALNT1, IL6, KCNJ13, NCOA1, HSD17B10, NUCLEOLIN, PSMD6, CELF1, OR12D3, GPR37, PKN1, NCKAP1L, NCOR1, KCNE5, PTK7, ITIH3, RPA1, CREB1, MYCN, PLPP4, SYT11, ADIPOR1, ATP6V0A2, GMPS, DZANK1, ATP5PB, ROBO1, SUPT3H, MRPL33, SLC25A36, KLC1, BMP4, LDHB, STRN, RRM2, EXOSC9
Column: pone.0200003.s006.txt--Unnamed_983

Genes (120): ATP1A4, TP53INP2, ADCY10, IL2RB, ARHGAP4, FGF8, CLNS1A, SNRPE, RAP2C, PTPRN2, SLC16A14, NRXN3, SPIC, SIK1, B4GALT1, DRD4, NUP107, GRK6, PSMB7, RHOQ, HMGCS2, ARHGAP15, TGFB2, LRRC59, CCR7, CAV3, ADGRG6, DAB2IP, RPS23, PPT1, KCNJ11, REST, FGF17, GAS6, TP53, ALG14, PANK4, ANKRD2, YTHDF3, KIF5B, ERCC3, RELB, SIAE, FUT9, P2RX1, PTPRK, CTH, CERS2, TDRD5, ADAMTS16, GNL3L, LIPE, MAP3K20, MYOM2, MYO5B, CLASP2, TSG101, MRPL12, ACVR1B, HMGB1, PCDHGB4, TMEM150A, ARSB, PDE9A, LTC4S, DHPS, VN1R1, CHI3L1, TIAM1, PIP5K1A, GLRA1, HDAC2, SPP1, PITPNM3, SHC1, FMR1, RPLP1, ARPC1A, SLC7A14, CASK, PSMD4, LDB1, NRROS, S100A9, SLC30A4, PTCH1, TKFC, OSBPL8, MAPK11, C1QC, RUNX1, CDK1, TCAF2, BID, CCL11, RABAC1, KCTD11, RASA4, MIXL1, GALR1, PSMA1, MED1, TRAIP, ZNRF2, USP5, RSAD1, CELA1, IL17RA, CEP135, IGF1R, WNT7A, GPR18, CNTNAP2, CLEC2B, STK17A, FBXW7, PDCD2, NDN, FHL1, IL17A
Column: pone.0200003.s006.txt--Unnamed_984

Genes (118): OR2H1, FZD5, LGR4, RALB, MMD2, ZNF593, KCTD14, C2CD5, SLC12A5, ENDOG, KCNK15, SASH1, CAV1, FANCL, FAAP24, SUCNR1, UGT1A7, BRD9, RHOB, RASAL2, POU3F2, TXNL4B, HSF1, GREM2, AQP10, DUSP14, OSM, ESD, WDR5, CDC42EP2, APBB1, NECTIN2, HAO2, HAND1, SRPK3, SLC30A8, ABCC2, CAPN2, MICA, SEMA6A, HOOK1, NEK11, RB1CC1, CCL26, PARVB, LTA, SPNS2, IL12A, MRGPRE, RPLP1, TGFBR1, GPR52, TSSK4, PTGER3, DRD2, NFU1, NPR2, RNF144A, OASL, STK16, GDF5, MINK1, PLCB4, MDM2, LYPLA2, VMP1, NES, EDNRA, THBS4, RICTOR, SLC45A3, IFT54, TPX2, PGA4, DCAKD, SPINK9, OAT, EFNB1, AGRN, PLA2G3, C5, SLC10A2, PAWR, GSTM2, CHMP1A, GNA13, ACVR2A, EFNA3, CPNE1, AK1, GABRB1, GCDH, DEFB123, ATF1, PPP6C, MACF1, NFKB1, TRIM21, OR14L1, DYNC2LI1, ARHGEF17, SP1, RNF20, SLC35B3, MSX1, MYF6, CASP4, C2CD3, ICMT, PHAX, CRH, FOXC2, DPM3, NUP107, PREB, MAPKAPK2, TCAF1, ATOH1
Column: pone.0200003.s006.txt--Unnamed_985

Genes (115): BLOC1S2, CXCR3, FGF2, APOA4, CLEC4D, RAB38, AIRE, SRCAP, HKDC1, RHOU, CX3CL1, PVR, ADRB2, ENO3, THY1, SAXO1, NDUFS7, ARIH2, SEMA4F, MAS1, DICER1, ASB2, MFSD2A, BRPF3, ODAD3, AK2, FKBP4, SV2C, CERS6, FANCI, RAPSN, MED12, ZNF234, RPS8, SEMA3F, OR51M1, CHURC1, LTBP1, CLASP2, OR6K3, CHCHD10, PLA2G3, KRT84, RARA, ARHGEF10, CERKL, RABEP1, CTTNBP2, COL5A3, CUL4A, PIAS1, MAN1A2, MAP3K20, DDAH1, MC4R, CENPI, TNNI3, OPRM1, RNF128, PTPN1, RAB11A, TGIF1, SHANK1, STON2, NFATC4, ASCL2, CHRND, STING1, BMI1, EPO, PROM2, PGLYRP4, TBX20, PRKRA, ATP5MC2, MISP, TSPYL1, DUOXA1, EDNRA, CCDC28B, SEZ6, AGA, CPEB2, CD4, ALOX5AP, CASP4, IFI27, USP17L2, SIX4, EIF4E, PLXNA3, COL15A1, IFNA17, GSG1, TSPY3, LRFN2, GSC, GMPR2, PON1, AQP7, OLR1, ACSL1, OR4Q3, CCR2, IFNL1, PPARD, OASL, ARHGEF2, PDCD1, DAPK1, CELA3B, OR11H1, PDE2A, KCNK1, SLC10A1
Column: pone.0200003.s006.txt--Unnamed_986

Genes (118): DMRTC1, CAV3, CPEB4, ACADM, GAB1, C6orf89, SELENOI, SFMBT2, CCNK, SLC5A10, SCGB1D2, PRELID3B, DPF3, MPO, DSG1, MMP9, LTBR, ARHGAP32, PURA, SCG2, AGTPBP1, SETX, WNT1, MYOD1, PTPRN, CD27, SLAIN2, CUL4A, CIB1, ADM, CALM2, CSNK2B, PICALM, PLAGL2, MOG, HM13, CUEDC2, DUSP7, SLC22A17, ANXA13, OPRM1, PRDX1, PRR5L, FBLN7, LRRK2, PTAFR, GSK3A, NOX1, CFTR, APAF1, NCK1, CIITA, CD80, RPUSD4, SHISA2, H2AB2, OR1D2, PPARG, CHRNA2, TFIP11, ATP2B4, NLE1, ATF3, AARS1, UPF3A, CSNK2A1, IPO5, SLC23A3, IRAK1BP1, RPL29, REST, EHD2, SRC, RNF14, IL4R, BAIAP2L2, GDF15, TGFBR2, DUSP6, PRKN, YWHAB, MED6, PRKAR1B, HYOU1, NBL1, TADA3, WNT10B, ZDHHC8, ITPR1, PLSCR1, TPST2, HORMAD1, CCM2, FGF21, H3C6, CACTIN, MMP14, CATSPERD, CMTM7, RBP1, CXCL1, CELSR1, SLC6A1, PEA15, TRIM64, MYO7A, COL11A1, DLC1, FOXO1, ENO3, HRK, MUC19, RTN4R, FKBP15, RFX2, IGLL1, WRAP73, EPYC
Column: pone.0200003.s006.txt--Unnamed_987

Genes (119): ARHGAP24, DIO1, DNAJC27, FBXO45, ERMN, ALG13, NBAS, GFER, AMBP, TNFSF10, CPEB4, ATP1B1, MBD3L3, IGLL1, NPAS4, PLCG1, FKBP15, FAM50A, EPHB3, CUL5, BMPR1A, MTIF3, FYN, GPER1, GRIK2, IL6, MMP20, HMGB2, FIS1, CALHM3, NUP160, LPCAT4, GRAP2, STN1, ICAM1, CFAP184, PSMB3, STK4, CACNA1D, FN3KRP, FKBP4, CTBS, GDAP1, CXCR1, ACACA, IRAK1, SUCO, ITGB3, PITX1, ABCD4, NCK1, FLNA, BMP7, GRIN3A, RRAS2, DGKE, SLC38A8, TYR, CSTB, PROX1, IFNB1, TLR4, KCNA5, ATP8A2, LIG1, SYNJ1, GREM1, H3-3A, PARP10, CENPQ, KRCC1, CNGA4, GNAT1, CEP63, RGN, TNKS2, GATA3, DCDC2, PPP1R27, RASGEF1B, ZNF202, PGM1, OR56B4, TEKT3, ZP3, INTS8, IFNE, KCND3, NSDHL, MYO5B, SOX17, FBXW11, IGHMBP2, OTC, BEST1, TRPA1, GATA2, ANO6, GNAS, CHRNA3, GSTA4, MTSS1, PIP4K2B, FZD3, KDR, CDK1, DHX36, SCN4B, SLC30A5, PHF1, HAT1, SLC26A8, WWC1, TUBB, TSHR, TSPAN15, TMPRSS5, ATP2B2, PRKAA1
Column: pone.0200003.s006.txt--Unnamed_988

Genes (119): MMP8, CCL4, ITPR3, RAP1GAP2, CSF1, CD36, NTRK2, SIRT2, IFNAR2, BCO2, RARRES2, CHD3, YWHAG, VMA21, TPCN1, SEC61A1, MARCO, TOP2B, ABCC1, MT3, TCF3, ERBIN, MAT2A, AK5, IGLL5, MFN2, CHCHD2, TXNDC9, APAF1, FGFR3, POU3F3, SRD5A1, UQCRC1, ZNF883, PRAMEF19, NAGA, DBH, CORO1A, WDR81, SKP2, ANK3, HMGB1, CDC34, PGM5, NR2C2, CYP2C19, SMAD7, DNAAF1, RAD51AP1, KMT2A, BCL2L1, ELP4, CARS1, CCL8, CRB2, ROBO1, VLDLR, DYNC2H1, LAMTOR5, KASH5, AVPR1A, PLOD1, ATP13A4, MTOR, PSMC6, CD2AP, KIT, GPR37, MRPL12, TPPP, MAD2L2, SUSD2, OR5K4, CHRM4, ABL2, DRD2, HLA-DMB, OR4E1, PDE6D, NEDD4L, RBKS, ISL1, IGSF9, TADA2A, CKB, FLRT1, KCNT2, SRF, TRIL, OR2B8, ELOVL4, NDUFA6, INO80D, TMEFF2, DLG3, SLC30A5, BMP8A, CAVIN3, UBQLN4, TBP, SORL1, PINK1, ACVR2B, RYR2, BMPR2, DHRS3, PDXK, FZD4, NFKB2, NOX4, SMAD3, XPO4, AKAP13, CNTN1, PSMD10, GPR85, PTPN11, UMODL1, DYNLL1
Column: pone.0200003.s006.txt--Unnamed_989

Genes (117): KCNB1, RPP38, CHRNA2, RABGAP1, PGAP6, PRKCD, EMP2, PIK3R6, DNAJC3, AR, DLG4, EIF3CL, HOMER1, NDUFAB1, KCNC2, CBLN1, P2RY1, TRAPPC4, CLCN5, SIX1, AP2A1, OR1L3, CTNNBIP1, VGF, CD99L2, RIPK3, DNM1, LDHC, RIGI, APOA5, HSPA5, BTG1, TET1, RXRA, SRPX2, PHF5A, OR8I2, CHST4, AGBL2, TMEM100, HCN1, PRLR, DOCK10, CTSD, SNTA1, NOS2, IL2, MAPKAPK2, SMAD2, HNRNPK, MAP3K10, CD33, ARRB1, RASA2, SP100, SLIT3, MAP2K1, ADGRE3, RPS29, FAS, STX1B, EP300, SPIDR, COLEC12, PPP2R3A, INCENP, PAXBP1, WDR75, ENO4, MAPK3, ALKBH4, GRID2, UQCR11, SEMG2, PTS, PRKG1, LIPE, MLKL, HBA2, POMC, ZW10, TBC1D14, AIP, ZNF148, CCL5, WNT11, AGTR2, ATP5F1A, SCARB1, ITGA7, PROX1, OR4D9, NIPBL, CADPS, JUN, KCNH4, ARID3A, UNG, CALHM1, CYB5R1, ADAMTS4, ACTN4, PSMB11, CYLD, PRELP, H3C4, IRAG2, PC, BCR, SCNN1A, LCE3D, FIGLA, UBASH3B, USP19, CALU, STX1A, ADRA2B
Column: pone.0200003.s006.txt--Unnamed_990

Genes (118): SRPK2, SACK1H, SALL4, UPP2, AFAP1L1, AXIN2, FOXP2, RPS23, FMR1, CYP4F2, LRRC55, PKNOX1, CCL18, CPN1, HASPIN, EIF4G2, NTF3, CRB2, NAALAD2, ITGB1, EIF3C, RNF212, JAK3, BBS2, GNS, TREM2, PPT1, SLC22A5, CORO1A, GADD45G, CLNS1A, OR14L1, ADNP, TMOD2, PPP1R9B, MSTN, CENPB, SSTR4, SYNRG, SERPINB13, IL12B, SLC50A1, ZNF277, SNX10, ORMDL3, ASB9, KIF13B, ALKBH1, MAPK8IP2, MIB1, C4BPB, MARCKS, FGF4, BUB1B, CERS5, EFNA1, DGUOK, CDK5, TPPP3, SYNGR1, ERP29, TEX261, BARHL1, PLEKHF2, CHRNB3, SPHK1, OXCT2, CD7, CHMP4A, GJB2, GREM2, HJURP, SLC7A5, CACNG6, F3, NPC1, CKB, RARA, TRIOBP, PPP1R12A, HRAS, DYTN, NLGN1, TYROBP, C8orf44-SGK3, NR6A1, AMBRA1, UQCC3, YAF2, CLTRN, DLC1, GAS7, OGT, ANXA1, APOH, SORD, TAS2R45, PSMA4, LAMP5, ADCY1, DNAH1, C1QBP, ITGB2, TRADD, HGF, NF2, PIN1, NLGN4Y, UQCRH, CCN1, MAP3K8, DCLK1, ARL6, PLCG2, PREX1, SLC10A4, PGM1, CXCR4
Column: pone.0200003.s006.txt--Unnamed_991

Genes (119): AGBL4, AVPR2, PDZD11, USP5, GLI1, TLE6, PRPF40A, ASIC4, MPST, DNM2, ROR1, SYT16, KLRD1, LHX8, GRK2, LRP6, BBS1, CLSPN, NMUR1, CDK11B, MAGOH, RAD51C, MAT2A, CORO6, TNFRSF9, CIB1, MICALL2, BMPR1B, ATP6V1D, HCK, TSEN2, SGK1, PCSK9, GRHL2, SARNP, ZNF423, PRKAR1A, RAD51D, TRAF4, SREBF1, PTH, NKAP, RABEP1, IGF1, VEGFB, NAA35, GDPGP1, CLVS1, ABR, NDUFA6, ATPAF2, EGLN2, CEP290, TPI1, IKBKE, SEH1L, RAD23B, DZIP1, GABARAPL2, CDC42EP5, ZNF681, DNAJC10, NRG1, AXL, NDUFA5, ATP2A3, MYL6, IL6, JKAMP, COPG1, PARK7, VEGFD, CFDP1, SRGAP2, RASSF3, FYN, AP1G1, PIEZO1, STAP1, FABP12, AGPAT2, BCHE, GZMA, GPAA1, ST8SIA6, P2RY13, PFKL, ARID4B, FLT3, RABGAP1, SPTB, AIMP2, DNAJC28, NTRK2, HAP1, LCE3A, OASL, CHRNB1, PSMD13, ITGA2, TNIP1, ASCL3, NEO1, JPH1, AGO2, LAG3, ARHGEF6, GNAT3, AGXT, NUP42, ERCC4, SERP1, MAPK3, ERBB4, SERPINB3, ITGB7, ACSL3, HAVCR1, CNN2
Column: pone.0200003.s006.txt--Unnamed_992

Genes (114): LAIR1, FAM110C, MMADHC, TMEM63A, MTOR, USP17L2, PTGDR2, HNRNPK, DHFR, GABRR1, ALOX15, FAM3D, TRIM67, SRD5A2, FABP3, TRPV4, POLR2C, NHLRC1, GDF3, PSPH, RELN, OR51A2, MYPOP, SNX19, GRIP1, PTAFR, TRIM27, PDCL3, IFNA13, INPP5F, DLX6, KIF2B, NOP14, NPY, P2RX7, VAMP8, PPP1R9B, UHMK1, ACVR2B, CALR, RHOBTB2, NDRG2, FASLG, PEX13, WNT5A, SLC25A1, HIF1A, PXN, LCAT, ALG6, PAX8, ETF1, EYA1, BCKDHA, CCL8, HTR3D, HMGB1, SYNJ2, MERTK, GTF2H3, RAB25, RILPL1, ADGRF1, LAMTOR3, TIAM1, TNFSF11, ASAP3, EREG, SPTA1, UBR4, ZFAND1, SLC34A2, NNT, CALHM1, ZSCAN4, UBC, OBSCN, TOP1, DNAAF4, CLDN2, BRD7, OR10G3, SOS1, HLA-B, PSMD5, PTPRZ1, EBF1, CHORDC1, STYK1, C8A, SCN4A, RTN4, MYC, PDE8B, SDF2, CCL23, PPAT, GNG11, CELF4, POMT2, ETFDH, RPS27, PTGS2, ZFPM2, RAB1B, HIVEP3, LRP2, NR5A2, RIMS1, FBXO39, MRPS2, RARB, HIPK4, FOLR2
Column: pone.0200003.s006.txt--Unnamed_993

Genes (114): SMARCE1, ADAMTS8, FOXD1, GUCA1C, EIF2AK1, ACTA1, ZSCAN21, KLHDC3, PPARGC1B, LAMC2, NOS1, OR10V1, TFRC, CRADD, MRPL58, OR2L3, TNK2, EHMT1, CDC123, MEDAG, THOC2, MAPRE3, C11orf68, RAB5B, ATXN2L, IL13RA2, PTEN, MLPH, ATP8B3, IL17A, BMP8B, CCZ1, ADGRE2, SPI1, LMAN2, IKBKB, PIK3CD, ITGB1, CXCL14, PRDM9, CLEC4F, HNRNPA1L2, ZCCHC12, IRX4, SLC6A19, EIF5A, CATIP, SRMS, ABCB4, PRKD2, RET, AGT, LOC102724197, FGFR2, COL6A6, PSMF1, AXL, CETN2, PHOX2B, GAS6, NUP62CL, PMAIP1, METRNL, SLC25A29, HHEX, TCAF2, UQCRH, GCLM, ZNF385A, GOT1L1, PIGN, ATP7B, C5, PCBD2, DNMT3L, GPR50, SOX2, TSC1, NUP35, PSME3, SEC61A2, KCNH1, CAMK2B, EFNA5, HSPB1, SLC35G2, RAMP2, RPS27, CCND1, TAB1, GDF11, PBLD, PYCR1, BARX1, BTN2A1, NOS2, TBC1D2B, ABCC8, STK11, ST6GALNAC6, FRMD6, TBC1D9B, A2M, FBXW4, SOX9, CDY1, KPNB1, ELF4, MTRR, GPER1, ATP6AP1, GAMT, TIMP3, RINT1
Column: pone.0200003.s006.txt--Unnamed_994

Genes (118): RNF217, CLDN10, SLC71A2, SOHLH2, GUCA2A, COL18A1, ATP8A1, SGPP1, TEX261, H4C12, TOR1AIP1, KIRREL3, ICAM1, OAZ2, ZNF189, HEATR1, TYROBP, BET1L, PALM, CEP295, ATP6V0A4, MAS1, SNX13, GPC1, RLBP1, RNF4, DNAH8, GGT6, GDNF, RHOXF2, WDFY1, GJB1, PTCH1, PTF1A, ACTR2, BCKDHA, CASP12, IFNA2, GADD45G, CASP10, MICOS10, CCT4, GCK, SHISA9, DNAJC2, KIF2A, VTI1A, PTS, PIAS2, ZPBP, SEC31B, WNT7A, XCL1, DAXX, BLOC1S2, TTC19, NDUFA11, TBX6, FFAR1, TMEM132D, KAT6B, DBNL, BICD1, PAK3, SOD1, SLC25A5, GATA3, PPARG, NR2F2, MRPL42, DCT, CD9, ICA1, HTR1B, PRKCZ, SATB2, RGS9, CD36, WWTR1, PRKCD, C20orf173, BBC3, PBX1, CHEK1, RPS6KA4, RGS14, CHD1L, FZD3, CDC14A, SOX15, TIMM8A, BTF3, RPTOR, OR51E2, SSTR1, CCL21, MYRIP, INSRR, BBS10, HELB, MLH3, ZNF224, OFD1, DIAPH2, COL5A1, SERPINE1, DUSP1, HERC1, ELANE, ATP5F1D, MTMR6, TRAP1, U2AF1, LEF1, OLFM1, TDRD5, CCNB1, KIF15
Column: pone.0200003.s006.txt--Unnamed_995

Genes (116): JAG1, HSD3B7, GBX1, PIK3R1, GATA4, ATP5F1C, ACTBL2, MAPKAPK2, RAB40B, BRINP3, ECH1, TNPO1, CSNK1A1, ABCA2, PRPS1, CBARP, IMMP2L, ESRP1, FABP3, HSPA1B, PPP2R2D, UHRF1, POU3F2, RALB, HNF4A, RAB6C, RAB3D, RYR1, OR2AJ1, BSX, TYMP, HADH, MINK1, GATA3, OSR2, BMPR1B, SORCS2, SLC22A11, RRM2, TREX2, ELMO1, UBXN2A, MEF2D, PPM1K, TRIM3, SEMA3A, MTCH2, RAC2, SFRP4, NTRK3, PTAFR, ZNF613, PLK2, RIF1, RAB8A, USH2A, PTH1R, ADCYAP1R1, FKBP1A, CLCNKB, NKX3-1, STUB1, NTRK1, TSPAN3, LIF, ADCY8, AQP1, JPH2, KCNC2, EDNRB, ATP1B1, PDGFD, TOMM20L, RAB35, TBC1D7, NME4, LITAF, DOCK11, GABPA, FGD4, TLL2, CCNB1, NRXN3, MYO5B, PLAUR, CD6, LAMB1, STX4, FLRT2, FGD2, RERG, CADM1, PIAS1, IFNG, ITSN1, WNK4, CXCR1, AP1S3, CHMP3, TBX20, CD58, CEACAM1, EGFR, ABCG8, CDC42, LAT, KRT73, TAS2R9, AP2B1, EPPK1, PRELID1, HAAO, ESM1, KCNN1, BAZ2A, WDR59
Column: pone.0200003.s006.txt--Unnamed_996

Genes (119): ZNF16, GJA5, CHCHD3, LAT, GDF6, MDM2, POMZP3, OR51F2, USP15, DPYSL2, WNT1, SPPL2B, TYW5, TOP1, XPA, DMRT1, UBA52, SLC12A2, IFNAR2, FGF12, ATP2B1, WDR81, CHRNA3, SLC6A1, SULT1C2, GCN1, FES, NOS3, EPHA8, JAK1, KRTAP5-10, PACSIN1, CYP3A5, CD247, KCNK9, EPRS1, PINX1, DCUN1D3, ADRA1A, PTPN11, SCN9A, ATP5PD, OR6C1, SH3GL2, CHERP, PLRG1, B3GLCT, G3BP1, SLIT2, AIFM1, DNA2, LIG4, STX5, UNC13A, RPL31, DPM3, NOTCH1, DBNL, PRDX2, ARHGAP32, GATA3, GLIPR2, CHM, CD180, ZBTB17, CENPE, MYB, SLC16A1, GBA1, SNTG1, RET, SRC, STAT5B, RFX3, RPL4, RDH8, HSF2BP, OSR1, ZFP91, RTCB, EIF4EBP2, OR8I2, RPL12, PIP5K1C, SLC2A4, TUBGCP3, HAVCR2, GSTO1, ADGRL4, CYP2C9, GSK3A, MRPL41, CCL13, C8orf44-SGK3, ZMYM5, SOD3, IDH3B, PSMA5, LTBP2, SEMA4C, MEP1A, PML, SART3, OR10A3, THRB, SEC63, CCL25, KRTAP2-4, AICDA, LRTM1, FAS, PAFAH1B1, TYR, TRIM25, MUC1, SNX18, BBC3, KIFC1, PRKCG
Column: pone.0200003.s006.txt--Unnamed_997

Genes (117): OGT, ILK, STN1, TP53BP1, CACNG2, BAD, P2RY2, LAMA5, ADAMTS12, TTLL13, RASA4, SLC10A6, OR1K1, ASIC1, MICA, TNPO1, ADIPOR1, RNF139, KCNH2, GPRC5A, SPTBN5, GCC2, BMAL1, MSTO1, HLA-G, HMGB2, LAMTOR2, CATSPERD, HSPB1, S100A12, ATP5IF1, RPS17, E2F7, TSPAN14, UCK1, FLT1, PTGIS, SFR1, SLC22A17, HSF2, STAMBP, BMP7, PTPN1, CALCR, SNAP23, TPT1, LPAR3, CELSR1, ANTXR1, CARD16, IPO7, RPS5, MMP24, KDM4C, TSPO, PPP1R15A, FMO4, KANK1, ADH6, MFSD2A, COX14, DSCAM, CCN2, NUF2, PIDD1, CXCL2, MS4A1, HEY1, SFRP2, CLASP2, SPART, EPHA4, FCHO2, GNG3, KDM2B, RPL13, HLTF, SDF2L1, PARD3, ANXA11, UQCC3, CDKL2, DOLK, FARP1, SGMS1, CADM1, CUX2, CNKSR2, ANO10, MAPRE3, PRR5L, DLX3, ZNF396, MTOR, ANKRD27, GPC3, PYCARD, PDZD2, PPARD, BAMBI, STAMBPL1, TRPV6, ZNF429, DGKD, TTLL6, SKI, TMC6, ARHGEF18, INSL3, PRAMEF12, ADSS1, LRRC4B, PPP2R1A, RALBP1, HNRNPC, OR2B8, CCR7
Column: pone.0200003.s006.txt--Unnamed_998

Genes (116): MSH2, ZBTB14, IL4R, NAA60, USP7, TOM1L1, G6PD, VIP, ISL1, MPC2, RTF1, EDNRA, OR11H1, KCNMB3, UNC13A, PCP4, IL12B, BIRC6, ATF2, SPTB, SLC11A1, NDUFV1, ACVRL1, GPR83, TGFB1, MYSM1, ZNF276, HSPA1A, RNF6, SLFN13, INHBE, SNCA, NOG, ADGRL4, PLCZ1, PREX1, ERAS, TSPAN11, FASN, NKX6-2, IGF1, PDGFRB, PGF, COL10A1, NECTIN4, HCAR2, DLG4, GOSR1, TMPRSS6, EIF1, MRPL42, TRAF3, SNX17, GRM4, MKRN1, C2, RAP1A, CAV2, SLC33A1, KCND3, VPS26A, PKLR, FOCAD, MAP3K11, CCAR2, EDAR, PIGG, SMAD3, HMGXB4, DCUN1D1, KCNQ2, FAM110A, TST, SEMA4D, AK1, PITX2, CLEC9A, TAF7, DNAJB1, RNF213, GUK1, SLIT3, RER1, CEBPZ, LMNA, THRB, TPM2, RAB14, RGPD4, KRT18, EIF2A, BBS12, IFT122, POLL, PLCG2, UBXN1, GPHN, FANCE, LOXL2, MCRS1, CASS4, ARV1, TCTN2, IFNA1, CCR1, WFDC10A, NEURL1, ZSCAN31, RASAL1, SASH1, RAB10, TERB1, PAQR3, AKT2, HDAC5, APBB1
Column: pone.0200003.s006.txt--Unnamed_999

Genes (115): GTF2I, ZNF783, EHF, MME, VPS26A, KIF4B, PSIP1, FNDC3A, SBNO2, PLD6, OR1S1, ATF4, CD34, ZRSR2, CD19, AP2B1, SPP1, BMP8B, UBQLN1, GSTO1, SUCNR1, UNC93B1, RPL18, KCNN2, PLAGL1, GJA1, ARHGAP20, IKZF1, OR2B11, GPR21, ELK4, OPN1MW, ELMOD2, IRGM, CRMP1, PRKAR1B, OPRM1, PLK4, BACC1, SMARCA4, ATF2, TAF2, ACVR1, EP300, AMER1, ADIPOQ, NKX2-5, MEX3D, MSH2, PSMG1, PABPC1L2A, NEIL2, PHLDB2, MMP15, MAP2K5, BMPR1A, DNAAF6, ITGB1, SLC36A4, TBL1X, ESPL1, PSMD8, AP3B2, COQ9, INHBA, AK2, PRKAA1, ENOSF1, ATP4B, PLA2G4A, LAMA3, HLA-DQB2, DNM3, MAP4K3, GPER1, KIF5B, SEC23B, GHRH, SLC9A5, LBR, PRKG1, PTP4A1, ATP5IF1, CDK5RAP3, MSTN, MAD2L1, PTPN2, ATP6V1C1, ZCCHC3, HPRT1, SIX1, MACROH2A1, MOCOS, RBMY1J, ALDOA, GUCA2B, SDCBP, DMRT3, GREM1, OR51M1, PCDHB12, GNRHR, CALCB, BET1, CDC42, MARCKS, KRT82, KLHL6, ZGPAT, ZYX, FZD4, B3GNT7, DUSP8, SULT1C4, IFT43
Column: pone.0200003.s006.txt--Unnamed_1000

Genes (117): TSNAX, YBX2, AQP2, PATE2, TRIM27, OPRM1, LEPROT, RNF103, ELMOD2, EBF4, HELT, TPRA1, SLC25A18, NVL, LMOD2, RBCK1, BRSK2, CALR, OR1D4, COL2A1, SPTBN2, RHD, CRISP1, MITF, ABL1, HLA-B, PFN2, NUS1, ADRA2A, CCL14, RUVBL2, RRAGA, APOBEC1, VPS25, LAG3, TNFSF12, CAPZA3, SDCBP, KIRREL3, BGN, TIMM50, GRK3, SORL1, RNF8, MARK2, CFL1, CCNE1, IFT22, GOT1, CCT8, STOM, POLR2I, FLCN, CCR2, HDGFL3, GLRA3, AMTN, APBA1, KIF13A, NLRP2, BAG6, OR6C65, CAP2, CPB2, HPN, SMC5, ITGA8, FLOT1, PINX1, EGR1, ARL11, NPR1, TACR1, FGF18, TRO, GORASP1, EZR, TBC1D5, TRAPPC3, GAL3ST3, PDS5B, ERLIN1, WASF1, AQP1, LRP5, KCNJ15, CTC1, SIAH1, GCLM, WHR1, DRD5, ID4, MAL, CSF2, F2RL1, OR4M1, SERPINB3, GUCY2D, OIP5, HNRNPUL2, WIPI1, DEPDC1, EGF, CLEC7A, ZNF821, BGLAP, SFI1, PLB1, SARM1, HIPK2, GTPBP4, BAG4, GRIN2A, CD226, ITGB1, SEMA3C, TIMM44
Column: pone.0200003.s006.txt--Unnamed_1001

Genes (116): ECPAS, OR2F2, MINPP1, RPS6KB1, DMD, FGF3, CREB1, COX7B2, CD80, SLC17A5, UBE2D1, NAPA, GPER1, SRD5A3, DKK1, IQCE, MELTF, EZH1, PSG1, POLR1E, FOXL2, KAT2B, NGFR, ADORA1, MEN1, DYNC1LI1, HLA-DQA1, TOMM7, ASCL5, PDCD6, CCR5, TGFBR2, HMBS, CDK5RAP3, CTNNB1, GPR50, BRSK2, ARL16, WNT10A, PFAS, EGFR, MAP2K1, CARD16, PYGM, DLG3, PGAP1, USF3, GABBR1, RNF24, PPIF, RGS6, ATRX, PSMG4, HRH2, PPP2R5B, CA8, NECTIN2, CCND1, RBM4B, RHOA, POMGNT1, SPTA1, ARRB1, SLC27A1, RPS6KA5, FRRS1L, SNTG1, GRINA, SPP1, SLIT2, PRKN, SGCD, RPS7, TRPC4AP, RUFY3, RPS27A, ADAMTS1, DCLRE1B, CHD8, MME, CCR2, STOM, PHIP, ANGPT2, CAMK1, IFNA7, CHRNB3, STX8, UBA52, ZNF423, OTUD7A, SGPP2, BICD1, C1R, F2R, NTRK1, FAM20C, WNT5A, ENPP3, RTN4RL1, ADAM17, FOXN4, POU4F3, CYP4F3, TLR8, SPG7, ASS1, WHRN, KIF21B, KCNMB2, CRTC1, OR1D2, FZD5, IMMP1L, PRPF40A, CALR
Column: pone.0200003.s006.txt--Unnamed_1002

Genes (112): PHB2, PODXL2, NUCLEOLIN, FBXW7, BDKRB1, SSTR4, OLFM1, ADAM11, DEFA3, RDH14, MCOLN1, LSG1, NELL2, DNAJB14, SLC25A34, RP9, SOD1, ARID1A, SBF2, PKD1L1, UBE3A, SPTBN5, SYNM, OR5P2, RNF2, KCNA2, SMPD3, SERPINB6, CHMP3, GATA4, FLT3LG, TNFRSF19, PRKCZ, KCNJ11, ADRA1B, UCP3, SPNS2, FGF18, TRIM22, TMEM70, A2M, DEFB118, ICAM1, ATP23, FFAR2, IL37, IRF9, TICAM1, ATP13A3, CHKB, SOX2, TBC1D9, PRKACB, IL2RG, IQGAP2, FES, DOC2B, LOXL2, VAMP2, NDNF, RIOK3, BLOC1S6, RILPL1, PAWR, GLS2, SMARCA4, ELAVL4, RTN1, BAG4, DNAJC19, H4C3, ATP13A4, OR51E2, TPR, RNF217, CXCL12, TUBE1, NAP1L2, PRKAG3, TRIM15, RNF222, LMAN2, HTR2A, CXCL14, TBC1D7, CENPV, BIRC7, AKR7A2, GNG13, SURF1, YBX3, AP3M2, IL6R, NGF, AQP1, MXD4, PINX1, MMD2, MYOG, HADHB, IPO4, ARNT, NOX4, BRD4, BCL2, CASK, PRKCA, DKC1, CALM2, NBPF10, RAB1B, G2E3
Column: pone.0200003.s006.txt--Unnamed_1003

Genes (115): NPHP3, RPA3, EIF3E, CYTL1, ADGRF1, YWHAZ, HOXA5, KSR1, SMG5, SBNO2, EPHB3, PRCC, KDM2B, PARD6A, STK3, H3C15, PSMB8, UBR5, PTPRE, STAT1, NRROS, CORO1A, NMUR2, KCNK7, LBR, CACNB2, SAR1A, NDUFB5, ATL2, NSUN2, GMFG, DBF4B, KIF2C, SPIRE1, DYRK1A, PEX13, ECPAS, EOMES, YBX3, FOXP1, PLPP1, OR2L2, PTPRJ, HFM1, RPL14, NAV3, GPS1, MAPKAPK3, STIL, FCN1, OR5M9, PLCB3, NR4A3, RPS6KA5, FRMD4B, BHLHA15, TMPRSS3, RBM14, MAPK9, CATSPER4, GDPD5, SCYL2, SMAD1, KRTAP27-1, MRPS11, ACMSD, NODAL, SIX1, KRT1, PTGER3, ADAM23, RGR, CRPPA, PPARGC1A, P2RX7, KYAT3, BIRC6, TRIP6, BCHE, CDH1, CNGA4, TESC, RAB3IL1, MRRF, RAB3GAP2, ATF4, WASHC1, NLGN3, MCF2L, HGS, HNF4A, GMIP, GOPC, CEP295, RNF31, RHOA, PAX2, NOAZFP, BAX, FOXD1, EDA, SLC6A11, CALCOCO2, CREB1, LCK, NME8, CCL8, PPP2R1A, PAIP2B, OGT, TFE3, PLAGL2, SLC9B2, APPL2, S100A9
Column: pone.0200003.s006.txt--Unnamed_1004

Genes (114): ZMYM2, CXCR3, ACTC1, FOXM1, ACMSD, CDC26, CASP6, SLIT3, PITX3, ZKSCAN2, SLC15A2, TNFRSF4, ANXA2, GREM1, BBS2, SNX6, PRKAR1A, GHRL, ARL3, PAX5, VPS4A, DAB2, CALM1, EXOSC6, ATP8A2, NECTIN1, LBP, CFTR, MTF1, SERPINB6, PSMB8, SEPHS1, RXFP4, FRK, HTT, CLDN5, KIF3B, HTR1A, MGRN1, TRAT1, CIRBP, SUOX, ADRM1, AGTR1, KCNJ2, USP35, DLX1, ISL1, CHMP4A, KEAP1, TAOK3, KCTD13, NAP1L2, MAP9, RAD54L, CXCL9, HERPUD1, SMN1, HELZ2, RPLP0, KASH5, RPS27L, SRCIN1, BICD1, SCTR, ACHE, OR13C9, SPAG5, KLRC4-KLRK1, NDUFA9, PAX6, PPBP, URI1, ACSL3, CAV2, PLAAT3, HLCS, NDUFC2-KCTD14, AARS1, OR51B5, DMC1, SEC62, TGFB2, ADGRE3, BRSK2, PSMB11, HCN4, CARD11, OR2T7, WDR72, FOXO1, FADD, PTN, DMD, KCTD8, PSG9, KCNJ6, ARL14, PLK3, GH1, RDX, DNM1, BNIP3L, PNPO, KIF2C, PRDX3, C1QBP, CYTL1, WNT11, DRD1, ENO3, LCP2, GMNN, RAPGEF3
Column: pone.0200003.s006.txt--Unnamed_1005

Genes (114): IL12A, UBR2, MYD88, TERF1, SLC6A13, RAB8B, TMEM39B, ADAM9, TNFRSF10B, RET, SLC27A6, GIP, NKX6-2, TARDBP, GPAM, DEFB113, SYCP1, BIRC3, KAT2B, NECTIN1, FIS1, MTHFR, ACTR1A, MAPK8, MBD4, GMPPB, MYCN, C5AR1, RAB1A, PHIP, KIFC1, SMAD3, CEMIP, VSIR, NRIP1, HAMP, COXFA4, ATF5, AURKA, NKX6-1, POLR2D, AP3S1, MIB2, ACACA, LINGO2, NR2F2, NDUFB6, CHAD, NTN3, SLC25A27, SLC75A1, EXTL3, IL11, NLGN1, BCAS3, PDZK1, SCN11A, MIXL1, MYH6, DOCK1, FER, ENPP2, PCSK6, ZMAT1, HIKESHI, PML, HAGH, GAL3ST1, TNFAIP3, KCNIP2, OSBPL3, INPP5K, BBOX1, CXXC4, SDAD1, LAMTOR3, CCL1, RANBP3, MRPL3, CX3CR1, ELFN2, UBE2U, COQ9, CXCR5, CHRNB1, LAMTOR5, ATP6V0E2, RAP2B, FBXO5, GCGR, S1PR1, PBX2, OR2A2, TGFB3, KIFAP3, XCL2, KCND1, COLEC11, INS, PIP4K2C, RIMS3, SPAG8, CD160, RASEF, GABBR1, PDE4C, SP110, ERAP1, H4C15, ADORA1, CARMIL1, SH3GL3, VLDLR, SEH1L
Column: pone.0200003.s006.txt--Unnamed_1006

Paper: PMC6049916 (part 131 of 145)
